Gene lists read by software from the paper's tables and supplementary files (Rummagene). Names were converted to human gene symbols, whatever the organism studied; row order is not kept.

Genes (10): ACAN, ADAMTS5, AQP1, AQP9, COL1A1, COL2A1, MMP3, RPLP0, TRPC6, TRPV4
Column: JSP2-8-e70092-s001.docx-2-Table_S3_Primer_information

Paper: PMC12266091
